Gene lists read by software from the paper's tables and supplementary files (Rummagene). Names were converted to human gene symbols, whatever the organism studied; row order is not kept.

Genes (28): NCAPG, HEY1, POU5F1, CIITA, FOXP3, CENPA, STAT4, IKZF1, ETS1, EZH2, IRF1, PML, FOXM1, MYBL2, MYC, IRF4, RUNX1, SAP30, CEBPA, CEBPB, LEF1, EOMES, PBX1, LMNB1, PRDM1, BATF, FLI1, RARA
Column: 9921466.f10.docx-0-DETFs; 9921466.f9.docx-0-DETFs
Caption: Table S5: the coexpression analysis of DETFs and final 5 PIDElncRNAs in ICGC dataset  Click here for additional data file

Genes (32): TOX, IKZF3, ATAD3B, ICOS, SIRPG, CD8B, TIGIT, CRTAM, SLA2, UBASH3A, GNRH1, GBP5, POU2AF1, SPON2, CD8A, TRAT1, TNFRSF17, IFNG, LAG3, GFI1, MZB1, FCRL3, STAP1, SLAMF6, PDCD1, CD79A, EOMES, PYHIN1, CD200R1, IGLL5, SH2D1A, CD3G
Column: 9921466.f11.docx-0-Immune-related_mRNA
Caption: Table S6: the coexpression analysis between the 5 PIDElncRNAs and immune-related mRNA  Click here for additional data file

Paper: PMC8339875
